Paper: PMC3681172
Gene lists read by software from the paper's tables and supplementary files (Rummagene). Names were converted to human gene symbols, whatever the organism studied; row order is not kept.

Column: tacg-3-159.nxml--Gene_locus
Caption: expressed within the affected chromosomal segment, resulting in clinical consequences for the individual (see **Table 1**)MultipleNR0B1JAG1UBE3AIGF2PMP22CHD7HIRA TBX1DMDGLI3GKKAL1TRPS1EXT1PAFAH1B1 (LIS1)NF1PLP1EXT2ALX4SNRPNRB1CREBBPRAI1NSD1STSTRPS1PAX6WT1ELNWT1ZIC3
Genes (24): ANOS1, CHD7, CREBBP, DMD, ELN, EXT2, GK, GLI3, IGF2, JAG1, NF1, NR0B1, NSD1, PAX6, PLP1, PMP22, RAI1, RB1, SNRPN, STS, TRPS1, UBE3A, WT1, ZIC3
